Paper: PMC5665703
Source: Rummagene, which extracts columns of genes from supplementary tables. Genes are given as human symbols even where the study used another organism, and not in the table's order.

Column: v1.xml-Table_3-Gene_s_contributing_to_NervousSystem_gene-set_results
Genes (31): PI4K2A, RPS6KA5, GRM7, HSD11B1, SLC23A2, APOD, DSCAM, UNC5D, MBP, DLC1, VSX1, TLR3, ABCA4, LHX1, CCKAR, TDRP, DOK7, RYR2, CACNA2D1, CIB2, CADM1, FBXW8, SPG7, SYK, AFDN, KHDRBS2, PRKN, XRCC5, ETV1, LYN, PTEN
